Paper: PMC4363937
Gene lists read by software from the paper's tables and supplementary files (Rummagene). Names were converted to human gene symbols, whatever the organism studied; row order is not kept.

Column: s12918-014-0100-8-S5.xls-Modules_INTs_mining_1x-Gene_module_lists_used_for_interactions_interrelations_mining
Caption: interaction data with an E value less than 0.7 were rejected (see Additional file **5**)  Additional file 5:Gene Interaction-Interrelationship Modules. This file contains the two gene module lists generated with GSEA for 1× and 6× samples respectively, and the list of Egr1 co-expressed genes extracted from the CoxpressDb  Click here for file
Genes (79): ACTB, ALDOA, APOE, ASS1, CD9, CGRRF1, CHGA, CHGB, CPEB4, CREM, CSTB, CYCS, CYP11A1, CYP1B1, DBH, DDIT4, DDX46, DSP, DUSP14, EEF1A1, EGR1, EPRS1, ERRFI1, ETNK1, FDXR, FTH1, GADD45G, GMPR, GRAMD1B, HAGH, HSPA8, HSPD1, HSPE1, ID1, IDI1, IER3, JUNB, MAP1LC3A, MAP2K3, MAPKAPK2, MGST1, MORF4L2, NR4A1, OASL, PARG, PGAM1, PLPP3, PPIA, PTPRN, RHOQ, RPL10, RPL19, RPL23, RPL26, RPL27A, RPL31, RPL6, RPL7A, RPL9, RPLP1, RPS14, RPS17, RPS23, RPS27, RPS29, RPS3A, RPS6, RPS8, SLC38A2, SPP1, SPSB1, SRXN1, STAR, STAT3, TMEM123, TPT1, TUBB4B, UBB, VGF

Column: s12918-014-0100-8-S5.xls-Modules_INTs_mining_1x-Unnamed_1
Genes (36): ACKR3, ADAMTS1, ALAS1, BDNF, CALCA, CBLN2, CGRRF1, CREB3L1, DGAT1, DUSP14, DUSP5, ELL2, GEM, GLS2, GMPR, GPR50, GPRC5B, JUNB, KLF4, NDUFA5, NFIL3, NR4A1, NTS, PHLDA1, PNLIPRP2, PVR, RGS1, S100A9, SLC1A4, SPAG4, SPSB1, TAC1, THBD, UCN2, USP38, VGF

Column: s12918-014-0100-8-S5.xls-Modules_INTs_6x-Gene_sets_used_for_interactions_interrelations_mining
Genes (81): ACTB, APOE, ARPC3, ATP5F1B, ATP5F1D, ATP5F1E, ATP5MK, CCT4, CD74, CGRRF1, CHGA, CHGB, CHMP5, CITED2, CYP11A1, CYP1B1, DBH, EEF1A1, EEF1B2, EGR1, EIF3E, F11R, FDX1, FDXR, FTH1, GM2A, HSPA8, HSPB1, HSPD1, HSPE1, MAP1LC3A, MAP2K3, MAPKAPK2, NDRG2, NDUFB2, NDUFB5, NDUFS7, NME2, NOP53, NUCLEOLIN, OASL, OLFM1, PARK7, PGAM1, PHYH, PNMT, PSMA6, PSMB4, PSMC2, REEP5, RPL13A, RPL19, RPL26, RPL27A, RPL31, RPL32, RPL36A, RPL37, RPL41, RPL5, RPL7A, RPL9, RPLP1, RPN1, RPS13, RPS15A, RPS23, RPS27, RPS29, RPS3A, RPS6, RPS8, SERBP1, STAR, STOM, TPT1, UQCRB, UQCRC1, UQCRH, VCP, YWHAB

Column: s12918-014-0100-8-S5.xls-Modules_INTs_6x-Unnamed_1
Genes (37): C4BPA, CDKN1C, CDKN2B, DMRT2, ECEL1, EMP2, FEN1, FKBP11, FST, FUCA1, ING3, LAMB1, LEF1, MRPL24, MTO1, NDUFS7, NMU, NUCB2, PCSK2, PDGFRL, PMVK, PRLH, RIBC2, RPL27A, RPL28, RPS11, RPS12, RPS21, RRM2, SAP30BP, SCN11A, SIL1, SLC19A1, TMEM35A, TRARG1, WASF2, WNT4
